Paper: PMC7443143
Source: Rummagene, which extracts columns of genes from supplementary tables. Genes are given as human symbols even where the study used another organism, and not in the table's order.

Column: 41419_2020_2839_MOESM6_ESM.docx-2-Antibody
Caption: samples and normal tissues. The characteristics of the datasets were showed in Supplemental Table **S1**  Supplementary table S1-S3
Genes (5): VCAM1, BMAL2, ICAM1, GAPDH, BMP4
